Paper: PMC11089893
Source: Rummagene, which extracts columns of genes from supplementary tables. Genes are given as human symbols even where the study used another organism, and not in the table's order.

Column: DataSheet1.docx-0-Defense_response
Genes (22): C8B, FCN1, C1QC, C1QA, ALOX15, CFI, S100A12, AZU1, ALOX5AP, F2, FCN2, C8A, C7, C1S, S100A8, PTK2B, NLRX1, C4BPA, IRF7, CCR1, BPIFB1, VTN

Column: DataSheet1.docx-0-Immune_response
Genes (25): FCN1, C5AR1, HMGB2, B4GALT1, LGALS13, F2, S100A12, ALOX15, IRF7, OLR1, CFD, ALOX5AP, TLR2, THBS1, TIPE2, PPBP, CST3, IL1RN, GGT1, PROC, AZU1, FCN2, S100A8, ITIH4, MMP8

Column: DataSheet1.docx-0-Inflammatory_response
Genes (23): F9, CPB2, GAPDH, SLC4A1, PPBP, TLR2, GGT1, VKORC1, GP1BB, C7, PLD4, SERPING1, APOH, SERPINE1, ALOX15, PROC, CFD, C5AR1, HMGB2, RNASE4, THBS1, PLG, F2

Column: DataSheet1.docx-0-Wound_healing
Genes (24): CD180, PLD4, APCS, NT5E, VKORC1, PPBP, SERPINE1, F9, ALOX15, F2, IL1RN, ITIH4, REL, CPB2, C5AR1, GP1BB, NLRX1, PLG, HP, SERPING1, THBS1, PROC, SLC4A1, APOH

Column: DataSheet1.docx-0-OLR1
Genes (21): C1QA, PROC, C8A, MMP8, B2M, GGT5, BPIFB1, CCR1, PTK2B, S100A12, S100A8, C8B, NLRX1, GSDMA, IL1RN, APCS, TIPE2, AZU1, HMGB2, C1S, NT5E

Column: DataSheet1.docx-1-Protein_Abbreviation
Genes (58): C4BPA, TIPE2, C7, LGALS13, PLG, C8B, BPIFB1, TLR2, C8A, AZU1, GGT5, PTK2B, CFI, NLRX1, CST3, VTN, C1QA, SLC4A1, C1S, GGT1, HMGB2, NT5E, GAPDH, ALOX15, S100A12, ITIH4, F9, HP, B4GALT1, ALOX5AP, IRF7, SERPING1, SERPINE1, C5AR1, PPBP, CD180, F2, RNASE4, THBS1, APCS, PROC, GP1BB, PLD4, S100A8, FCN2, CPB2, IL1RN, CCR1, FCN1, OLR1, MMP8, VKORC1, REL, CFD, C1QC, APOH, GSDMA, B2M

Column: DataSheet1.docx-2-Protein_Abbreviation
Genes (13): FCN1, LUM, VTN, F2, ASPN, PRELP, FMOD, MMP8, TNC, FBLN5, TIMP1, THBS1, CD180
